Source: Rummagene, which extracts columns of genes from supplementary tables. Genes are given as human symbols even where the study used another organism, and not in the table's order.

Genes (12): BAG3, DES, DSP, FKTN, FLNC, ILK, MYH6, MYH7, PLEC, TMPO, TTN, VCL
Column: v1.xml-Table_2-Genes

Paper: PMC8113098
